Source: Rummagene, which extracts columns of genes from supplementary tables. Genes are given as human symbols even where the study used another organism, and not in the table's order.

Genes (13): IL6 IL13 IL4 IL10 IL9 IL18 IL22 IL27 IL17A IL5 IFNA1 IL2 NEFL
Column: main.nxml-Table_2-Unnamed_0

Paper: PMC11002056
